Paper: PMC11383903
Source: Rummagene, which extracts columns of genes from supplementary tables. Genes are given as human symbols even where the study used another organism, and not in the table's order.

Column: 12672_2024_1290_MOESM3_ESM.docx-0-Gene
Genes (5): CCL4, CCL5, CCR1, CCR5, GAPDH
